Gene lists read by software from the paper's tables and supplementary files (Rummagene). Names were converted to human gene symbols, whatever the organism studied; row order is not kept.

Genes (62): ANXA1, APLNR, C3, C3AR1, C5AR1, CASR, CCL1, CCL13, CCL19, CCL21, CCL25, CCL4, CCL4L2, CCL5, CCR1, CCR10, CCR2, CCR3, CCR4, CCR5, CCR7, CCR8, CNR1, CX3CR1, CXCL10, CXCL11, CXCL13, CXCL6, CXCL8, CXCL9, CXCR1, CXCR2, CXCR5, CXCR6, FPR1, FPR2, FPR3, GNG2, GNG8, GNGT2, GPR183, GPR31, HCAR2, HCAR3, HRH3, HRH4, INSL5, MCHR1, NPY2R, OPRL1, P2RY12, P2RY13, P2RY14, PNOC, PPY, PYY, RXFP3, S1PR1, SST, SSTR3, SUCNR1, TMIGD3
Column: Table_10.xlsx-Sheet1-cells; Table_9.xlsx-Sheet1-cells
Caption: 6A . All univariate and multivariate results were shown in Supplementary Tables S9 , **S10**  Click here for additional data file

Genes (8): CCL19, CX3CR1, CXCR5, GNG8, HRH3, OPRL1, P2RY13, SSTR3
Column: fimmu-12-758040.nxml--Cells
Caption: of these prognostic genes was eight. The univariate Cox analysis results were shown in **Table 2**  Univariate Cox proportional hazards regression analyses of clinical parameters and hub genes in patients with CRADGNG8HRH3CCL19CXCR5SSTR3OPRL1CX3CR1P2RY13

Genes (677): ABI3BP, ACKR1, ACP5, ADA2, ADAM12, ADAMTS10, ADAMTS12, ADAMTS16, ADAMTS18, ADAMTS2, ADCYAP1R1, ADGRE1, ADGRG3, ADH1B, ADIPOQ, ADORA3, AIF1, AIM2, ALK, ALOX15B, ALOX5AP, ALPL, AMBN, AMPH, ANGPT1, ANXA1, APBB1IP, APLNR, APOA4, APOBEC3H, APOC1, APOE, AQP4, ARHGAP25, ARHGAP9, AVPR1A, BACH2, BCAT1, BCL2A1, BGN, BTK, C11orf21, C1QA, C1QB, C1QC, C1R, C1S, C1orf162, C3, C3AR1, C4A, C5AR1, C7, CACNA1E, CACNA1G, CACNG7, CALCA, CALCB, CALML5, CAMP, CASP14, CASR, CAV1, CCK, CCL1, CCL11, CCL13, CCL18, CCL19, CCL2, CCL21, CCL23, CCL25, CCL3, CCL3L3, CCL4, CCL4L1, CCL5, CCL7, CCL8, CCN4, CCR1, CCR10, CCR2, CCR3, CCR4, CCR5, CCR7, CCR8, CD14, CD163, CD1A, CD1B, CD1C, CD1E, CD2, CD209, CD248, CD27, CD274, CD28, CD300A, CD300C, CD300E, CD300LB, CD300LF, CD300LG, CD33, CD36, CD3E, CD3G, CD48, CD52, CD53, CD69, CD7, CD70, CD72, CD79B, CD80, CD86, CDH11, CDH12, CFH, CFP, CGB8, CHGB, CHI3L1, CHIT1, CHRD, CHRNA4, CHRNB2, CHST1, CHST11, CHST2, CHST9, CIDEA, CLDN6, CLEC12A, CLEC12B, CLEC4C, CLEC4D, CLEC4E, CLEC4G, CLEC4M, CLEC5A, CLEC6A, CLEC7A, CLEC9A, CLPS, CMKLR2, CNR1, CNTN1, COL10A1, COL11A1, COL12A1, COL15A1, COL1A1, COL1A2, COL23A1, COL3A1, COL5A1, COL5A2, COL6A1, COL6A2, COL6A3, COL6A5, COL8A1, COL8A2, COLEC12, COMP, CP, CPA3, CR1, CRABP2, CRLF2, CSF1, CSF1R, CSF2, CSF2RA, CSF2RB, CSF3R, CTSK, CTSL, CTSW, CX3CR1, CXCL10, CXCL11, CXCL13, CXCL6, CXCL8, CXCL9, CXCR1, CXCR2, CXCR5, CXCR6, CYBB, CYP1B1, CYSLTR1, CYSLTR2, CYTH4, DCSTAMP, DEFB4A, DEPP1, DIO2, DKK3, DOCK2, DOK2, DPEP2, DPT, DPYSL4, DPYSL5, DSE, DSEL, DSPP, EFEMP1, EFEMP2, ELANE, EOMES, EPHB6, EVC2, EVI2B, EVL, F13A1, FAM20A, FAM20C, FBLN1, FBLN2, FBN1, FCAR, FCER1A, FCER1G, FCGR1A, FCGR2A, FCGR2B, FCGR3A, FCGR3B, FCN1, FCRLA, FFAR3, FGF10, FGF7, FGR, FLT3, FOLR2, FOLR3, FOXP3, FPR1, FPR2, FPR3, FYB1, GAS1, GAST, GBP1, GBP4, GBP5, GBP6, GDF6, GFRA2, GGT5, GH1, GIMAP1, GIMAP5, GIMAP6, GIMAP7, GIMAP8, GLI3, GMFG, GNG2, GNG8, GNGT2, GNLY, GPC6, GPR15, GPR174, GPR176, GPR183, GPR25, GPR31, GPR65, GPR68, GPR84, GPRC6A, GPX3, GREM1, GRIA3, GRM1, GSC, GUCA1A, GZMH, GZMK, GZMM, HAMP, HAVCR2, HCAR2, HCAR3, HCK, HCLS1, HDC, HK3, HLA-DMB, HLA-DOA, HLA-DPA1, HLA-DPB1, HLA-DQA1, HLA-DQA2, HLA-DQB1, HLA-DQB2, HLA-DRA, HLA-DRB1, HLA-DRB5, HPGDS, HRH2, HRH3, HRH4, HSD11B1, HTR2A, HTR7, ICAM1, ICOS, IDO1, IFI44L, IFIT1, IFIT2, IFIT3, IFNG, IGF1, IGFBP5, IGFBP7, IGLL5, IGSF6, IKZF1, IL10, IL10RA, IL11, IL12RB1, IL13, IL16, IL18BP, IL1R1, IL1RAPL2, IL2, IL21, IL21R, IL24, IL2RA, IL2RB, IL31RA, IL4I1, IL5RA, IL6, IL7R, IL9R, INSL5, IRF4, IRX4, ISLR, ITGA11, ITGA4, ITGA5, ITGAL, ITGAM, ITGAX, ITGB2, ITK, IVL, JCHAIN, KCNA1, KCNC2, KCNIP1, KCNJ15, KERA, KIR2DL1, KIR2DL3, KIR2DL4, KIR3DL1, KLRD1, KRT1, KRT13, KRT16, KRT17, KRT24, KRT31, KRT34, KRT6A, KRT6B, KRT6C, KRT7, KRT78, KRT81, KRT84, LAG3, LAIR1, LAMC3, LAPTM5, LCE3D, LCE3E, LCP1, LCP2, LEP, LHX3, LILRA4, LILRA5, LILRA6, LILRB1, LILRB2, LILRB4, LILRB5, LIPN, LOX, LOXL1, LSP1, LTA, LUM, LY86, LY96, LYPD2, MAF, MAFB, MAMLD1, MARCO, MATK, MC2R, MCEMP1, MCHR1, MDGA1, MEOX1, MFAP4, MFAP5, MLC1, MLN, MMP1, MMP12, MMP13, MMP2, MMP25, MMP3, MMP8, MMP9, MMRN1, MNDA, MPEG1, MRAS, MRC1, MS4A14, MS4A2, MS4A3, MS4A6A, MSR1, MUC16, MXRA8, MYBPC3, MYO1F, MZB1, NCAN, NCF1, NCF2, NCKAP1L, NCR1, NCR3, NFAM1, NFATC1, NKG7, NLRP12, NLRP3, NLRP7, NOG, NOX4, NPFFR2, NPY2R, NRP1, NTM, NTRK1, OLIG2, OLR1, OPRL1, OSCAR, OSMR, P2RY12, P2RY13, P2RY14, P2RY6, P2RY8, P4HA3, PARVG, PAX4, PDCD1LG2, PDE6B, PDE6G, PDGFRB, PDGFRL, PDPN, PECAM1, PF4V1, PIK3CD, PIK3CG, PIK3R5, PIK3R6, PLA2G2D, PLA2G7, PLAT, PLAU, PLEK, PLEKHO2, PLIN1, PLPP4, PNOC, POSTN, POU2F2, PPY, PRG3, PRKCB, PRND, PROK1, PROK2, PSG1, PSG11, PSG4, PSG5, PSG6, PSG7, PSG9, PSTPIP1, PTAFR, PTCRA, PTGDR, PTGDS, PTGER1, PTGFR, PTGIR, PTGS2, PTHLH, PTPRC, PTX3, PYY, RAB31, RAB34, RAB39B, RAB42, RAB44, RAB7B, RARRES2, RASAL3, RASGRP2, RASGRP4, RETN, RGS1, RGS18, RHOH, RSAD2, RSPO1, RXFP1, RXFP3, S100A12, S100A8, S100A9, S100B, S1PR1, SAMSN1, SCARF2, SCEL, SCG3, SCN2A, SDC2, SELE, SELL, SELP, SEMA3D, SEMA6B, SERPINB13, SERPINB2, SERPINB3, SERPINB4, SERPINE1, SERPINF1, SERPING1, SFRP2, SFRP4, SH2D1A, SHISAL2A, SIGLEC14, SIRPB1, SIRPG, SLA, SLA2, SLAMF1, SLAMF9, SLC11A1, SLC24A4, SLC2A5, SNAI2, SORCS2, SOST, SPARC, SPHK1, SPI1, SPN, SPOCK1, SPOCK3, SPP1, SPRR2B, SPRR2E, SPRR2F, SRGN, SST, SSTR3, STAB1, STX11, SUCNR1, SYT11, TAAR1, TAFA1, TAGAP, TDRD9, TESPA1, TEX101, TFAP2B, TGFB1, TGFB3, THBD, THBS2, THBS4, THEMIS, THSD7B, THY1, TIGIT, TIMP2, TIMP3, TLR1, TLR10, TLR2, TLR6, TLR7, TLR8, TMEM119, TMEM26, TNC, TNFAIP6, TNFRSF18, TNFRSF4, TNFRSF9, TNFSF13B, TNFSF14, TNFSF18, TNFSF4, TNXB, TPO, TPSAB1, TPSB2, TRAT1, TREM2, TREML1, TRPV2, TWIST2, TYMP, TYROBP, UBASH3A, UBASH3B, UGT2B17, UNC13A, UTS2B, VASN, VCAM1, VCAN, VEGFC, VIM, VNN2, VSIG4, VWF, WAS, WDFY4, WNT2, WNT7A, WNT7B, ZEB2, ZFPM2, ZNF469
Column: Table_7.xlsx-Sheet1-node1
Caption: network with the interaction combined score >0.7 and 6,662 pairs of interaction relationships ( **Supplementary Table S7**)  Click here for additional data file

Genes (675): ABI3, ACKR1, ADA2, ADAMTS10, ADAMTS16, ADAMTS18, ADAMTS2, ADGRE1, ADGRG3, ADH1B, ADIPOQ, ADORA3, AIF1, ALOX15B, ALPL, AMBN, AMPH, ANGPTL2, ANXA1, APBB1IP, APCS, APLNR, APOA4, APOBEC3A, APOE, AQP9, ARHGAP15, ARHGAP20, ARHGAP30, ARHGEF6, ASPA, AVPR1A, AXL, BATF3, BCAT1, BCL2A1, BGN, BMP3, C1QA, C1QB, C1QC, C1S, C1orf162, C3, C3AR1, C4A, C5AR1, CACNA1E, CACNA1G, CACNG3, CACNG7, CALCA, CALCB, CALML5, CAMK1G, CAMP, CASP14, CASR, CASS4, CAV1, CAVIN3, CCK, CCL1, CCL11, CCL13, CCL17, CCL19, CCL2, CCL21, CCL22, CCL25, CCL3, CCL3L3, CCL4, CCL5, CCL7, CCL8, CCN4, CCR1, CCR10, CCR2, CCR3, CCR4, CCR5, CCR7, CCR8, CD14, CD163, CD180, CD1A, CD1B, CD1C, CD1E, CD2, CD209, CD226, CD27, CD274, CD28, CD300A, CD300C, CD33, CD36, CD3E, CD3G, CD4, CD52, CD53, CD69, CD7, CD70, CD72, CD74, CD79A, CD79B, CD80, CD84, CD86, CD96, CDH11, CEBPE, CFP, CGB5, CHGA, CHGB, CHI3L1, CHIT1, CHRD, CHRNB2, CHRNE, CHST11, CHST8, CIDEA, CILP, CLDN18, CLEC10A, CLEC12A, CLEC4A, CLEC4C, CLEC4D, CLEC4E, CLEC4M, CLEC5A, CLEC7A, CLEC9A, CLPS, CMA1, CMKLR1, CNNM1, CNR1, COL10A1, COL11A1, COL12A1, COL15A1, COL1A1, COL1A2, COL23A1, COL3A1, COL5A1, COL5A2, COL6A1, COL6A2, COL6A3, COL6A5, COL8A1, COL8A2, COMP, CP, CPA1, CPA3, CR1, CRLF2, CRNN, CRTAM, CSF1, CSF1R, CSF2, CSF2RA, CSF2RB, CSF3R, CTSG, CTSK, CTSL, CTSW, CX3CR1, CXCL10, CXCL11, CXCL13, CXCL6, CXCL8, CXCL9, CXCR1, CXCR2, CXCR5, CXCR6, CYBB, CYP11B1, CYP4F22, CYSLTR1, CYSLTR2, CYTH4, DCN, DCSTAMP, DHH, DIO3, DKK3, DNER, DOCK2, DOK2, DOK5, DPT, DPYD, DPYSL5, DSE, DSEL, EFEMP1, EFEMP2, EGR2, ELANE, EOMES, EPHA8, EVC, EVC2, EVI2A, EVI2B, EVL, F13A1, FABP4, FAM20C, FBLN1, FBN1, FCAR, FCER1A, FCER1G, FCER2, FCGR1A, FCGR2A, FCGR2B, FCGR3A, FCGR3B, FCN1, FCRL1, FCRLA, FFAR3, FGD2, FGF10, FGF6, FGF7, FGFBP2, FGL2, FGR, FLT3, FMNL1, FOLR2, FOXP3, FPR1, FPR2, FPR3, FYB1, GALNT15, GAST, GATA5, GBP1, GBP4, GBP5, GBP6, GDF6, GFPT2, GGT5, GH1, GIMAP1, GIMAP4, GIMAP5, GIMAP7, GIMAP8, GLIPR1, GNG2, GNG8, GNGT2, GNLY, GPR15, GPR176, GPR183, GPR25, GPR31, GPR34, GPR65, GPR68, GPR83, GPR84, GPRC6A, GPX3, GREM1, GRM1, GZMH, GZMK, HAVCR2, HCAR2, HCAR3, HCK, HCLS1, HCN4, HCST, HDC, HLA-DMB, HLA-DOA, HLA-DPA1, HLA-DPB1, HLA-DQA1, HLA-DQA2, HLA-DQB1, HLA-DQB2, HLA-DRA, HLA-DRB1, HLA-DRB5, HPGDS, HRH2, HRH3, HRH4, HRK, HS3ST2, HS3ST3A1, HTR2A, HTR7, IBSP, ICAM1, ICAM3, ICOS, IDO1, IFI44L, IFIT1, IFIT2, IFIT3, IFNG, IGF1, IGFBP5, IGFBP6, IGFBP7, IGLL5, IGSF6, IKZF1, IL10, IL10RA, IL11, IL12B, IL13, IL18RAP, IL1R1, IL2, IL21, IL21R, IL22RA2, IL24, IL2RA, IL2RB, IL36A, IL5RA, IL6, IL7R, IL9R, INSL5, IRF4, IRX6, ISLR, ITGA11, ITGA4, ITGA5, ITGAL, ITGAM, ITGAX, ITGB2, ITK, IVL, JAML, JCHAIN, KCNA3, KCND2, KCNJ15, KERA, KIR2DL1, KIR2DL3, KIR2DL4, KIR3DL2, KIR3DL3, KLRC4, KLRD1, KMO, KRT1, KRT13, KRT14, KRT16, KRT17, KRT24, KRT31, KRT6A, KRT6B, KRT6C, KRT7, KRT78, KRT81, KRT84, LAG3, LAIR1, LAPTM5, LCE3D, LCE3E, LCP2, LEP, LGALS1, LILRA1, LILRA2, LILRA4, LILRA5, LILRA6, LILRB1, LILRB2, LILRB3, LILRB4, LILRB5, LOX, LOXL1, LTA, LUM, LY86, LY9, LY96, LYPD2, LYVE1, MAEL, MAF, MAMLD1, MARCO, MATK, MC2R, MCEMP1, MCHR1, MDGA1, MEFV, MEOX2, MFAP4, MFAP5, MGP, MLN, MMP1, MMP11, MMP13, MMP2, MMP25, MMP3, MMP8, MMP9, MMRN1, MNDA, MPEG1, MRAS, MRC1, MRC2, MS4A2, MS4A3, MS4A4A, MS4A6A, MSR1, MXRA8, MYBPC3, MYO1F, NCAN, NCF1, NCF2, NCKAP1L, NCR1, NCR3, NFAM1, NFATC1, NGFR, NID2, NKG7, NLRP3, NOG, NOX4, NPFFR2, NPVF, NPY2R, NRP1, NRROS, NTM, NTRK1, OLIG2, OLR1, OPRL1, OSCAR, OSM, OSMR, P2RX7, P2RY10, P2RY12, P2RY13, P2RY14, P2RY8, PCOLCE, PDCD1LG2, PDE6B, PDE6G, PDGFRB, PDPN, PF4V1, PIK3CD, PIK3CG, PIK3R5, PILRA, PIP, PLA2G7, PLAT, PLAU, PLD4, PLEK, PLIN1, PLXNC1, PNOC, POSTN, PPY, PRG3, PRKAR2B, PRKCB, PRND, PROK1, PROK2, PRSS21, PSG1, PSG11, PSG6, PSG9, PTAFR, PTGDR, PTGER1, PTGFR, PTGIR, PTGIS, PTGS2, PTHLH, PTPRC, PTX3, PYY, RAB31, RAB33A, RAB34, RAB39B, RAB42, RAB7B, RARRES2, RD3, REM1, RETN, RFX6, RGS1, RHOH, RIMS2, RSPO2, RXFP1, RXFP3, S100A12, S100A8, S100B, S1PR1, SCEL, SCG3, SCN2A, SDC2, SDS, SELE, SELL, SELP, SERPINB13, SERPINB3, SERPINE1, SERPING1, SFRP1, SFRP2, SH2D1A, SHANK1, SHISAL1, SIGLEC1, SIGLEC14, SIRPG, SLA, SLA2, SLAMF1, SLAMF7, SLAMF8, SLC11A1, SLC1A3, SLC2A3, SLC2A5, SLC5A5, SNAI2, SOST, SPARC, SPHK1, SPI1, SPN, SPP1, SPRR2B, SPRR2E, SPRR2G, SRGN, SST, SSTR3, STAB1, STARD8, STK32B, STX11, SUCNR1, SULF1, SYT11, SYT4, TAAR1, TAGAP, TBX21, TFAP2D, TFEC, TFF2, TFPI2, TGFB1, TGFB3, TGM5, THBD, THBS2, THBS4, THEMIS, THSD7B, THY1, TIMP2, TIMP3, TLL1, TLR1, TLR10, TLR2, TLR6, TLR7, TLR8, TMEM26, TNC, TNFAIP6, TNFRSF17, TNFRSF18, TNFRSF4, TNFSF13B, TNFSF18, TNFSF4, TNFSF8, TNNT3, TPO, TRAT1, TREM1, TREM2, TSPAN32, TUSC3, TWIST1, TYROBP, UGT2B17, UGT2B4, UTS2B, VAMP5, VCAM1, VCAN, VIM, VNN2, VPREB1, VWF, WAS, WDFY4, WNT2, WNT7A, WNT7B, ZEB2, ZNF385D
Column: Table_7.xlsx-Sheet1-node2
Caption: network with the interaction combined score >0.7 and 6,662 pairs of interaction relationships ( **Supplementary Table S7**)  Click here for additional data file

Paper: PMC8818863
